Paper: PMC11187579
Gene lists read by software from the paper's tables and supplementary files (Rummagene). Names were converted to human gene symbols, whatever the organism studied; row order is not kept.

Column: DataSheet_1.pdf-0-Marker
Genes (14): CD14, CD163, CD200R1, CD209, CD274, CD36, CD80, CD86, ITGB2, MRC1, SIGLEC1, TLR2, TLR4, TNFSF9
